Gene lists read by software from the paper's tables and supplementary files (Rummagene). Names were converted to human gene symbols, whatever the organism studied; row order is not kept.

Genes (117): ABCC4, ADAMTS19, AEN, ANGPTL4, APH1B, ASNS, ATF3, ATF5, ATP6V0B, ATP6V0E1, BCL2L1, BEX2, BEX4, BSCL2, CCDC90B, CCK, CCND2, CDKN1A, CES2, CLDN1, CLPTM1, CMBL, CPSF4, CTSL, DDIT3, DDRGK1, DHRS7, ESYT1, FGF2, GADD45A, GAMT, GBA1, GDF15, GHITM, GLIPR1, GOT1, GPX1, H1-2, H2AC18, H2AC19, H2AC20, H2AC6, H2AJ, H2AZ1, H2BC12, H2BC21, H2BC5, H4C8, HAX1, HINT2, HSPA4, HSPA9, ID1, IDH1, IFRD1, IL13RA2, IL24, ISCU, ISG15, KYNU, LAGE3, LARP6, LY96, LYPLAL1, MAPKAPK3, MGST2, MMP1, MMP3, MT1X, MTHFD2, NABP1, NARS1, NME1, NUPR1, ODC1, OGFRL1, PCK2, PCNA, PDK4, PHLDA1, PHLDA3, PIGY, PLAU, PLIN2, PMAIP1, PNPO, PPP1R15A, PSAT1, PSMG1, RNF167, RPAIN, RPL29, RPL34, RPP40, RPS24, RRM2B, SAT1, SDSL, SEC11C, SERPINB7, SERPINE2, SLC3A2, SLC7A11, SPATA18, SQSTM1, SRXN1, STOM, TCTA, TMEM140, TOMM34, TP53I3, TP53INP1, TRIB3, TRNP1, TSPAN10, ULBP1, WARS1
Column: ACEL-18-e13013-s002.docx-2-TargetID
Caption: colon adenomas or with CRC (clinical characteristics of patient samples are provided in Table **S1**)  Click here for additional data file

Genes (89): ADAMTS19, ANGPT1, ASB5, BMP2, BST2, CALD1, CCK, CCL2, CDKN1A, CFLAR, CHST7, CLMP, COBLL1, CST1, CXCL10, CXCL8, CYFIP2, CYP1B1, CYP26B1, DUSP6, FAM43A, FGF7, GDF15, GPX3, H1-2, H2AC18, H2AC19, H2AC6, H2BC12, H2BC5, HELZ2, HERC5, HERC6, HES4, ID2, IFI27, IFI44, IFI44L, IFI6, IFIT1, IFIT2, IFIT3, IFITM1, IRF7, ISG15, KCNJ2, KRTAP1-5, LEPROT, LIF, MX1, MX2, MYH11, NFKBIZ, NPAS1, OAS1, OAS2, OSGIN1, PAPPA, PARM1, PCYOX1, PDE4B, PDK4, PLAT, PSG3, PTGS2, RGS11, RIPOR3, RRM2B, SCG5, SELENOP, SEMA6A, SEZ6L2, SGIP1, SHC4, SHISAL1, SLC15A3, SLC40A1, SNCA, SPATA18, SPRY1, STAT1, STC1, TCF21, TIMP3, TMEM140, TNFAIP6, TNFRSF21, VGLL4, XAF1
Column: ACEL-18-e13013-s002.docx-3-TargetID
Caption: colon adenomas or with CRC (clinical characteristics of patient samples are provided in Table **S1**)  Click here for additional data file

Paper: PMC6826139
